Paper: PMC5017607
Gene lists read by software from the paper's tables and supplementary files (Rummagene). Names were converted to human gene symbols, whatever the organism studied; row order is not kept.

Column: pone.0162631.s006.xlsx-DEGs-gene
Caption: The differentially expressed genes between two groups.(XLSX)  Click here for additional data file
Genes (124): SPON2, DHCR24, TUBD1, NKTR, NUAK1, MYOT, SNTB1, BLVRA, COL15A1, IL15, TRIP4, PLXDC1, TUT4, CHAD, KY, EGR1, TPST1, LRRC30, AGPAT2, DENND1A, MRTFB, ZDBF2, SDHB, LRRC2, SREBF2, CNTFR, DAPK2, FBN1, DNAJA4, AIG1, CPT1A, MTMR1, CTSV, SACS, MFAP5, FBLN5, GABRD, SLC16A2, AGPAT3, CRIP1, FGFRL1, SRPX, INSIG1, CROT, UBE3A, RPUSD1, ACOT9, EGLN3, JPH2, ACTC1, CHCHD7, PPM1J, KLHL38, AASDH, MIB1, EFCAB7, DCUN1D5, ESD, ACSL1, ERP44, TPM2, HSPB7, ABI2, GPAT4, RALGDS, MFSD2A, FBXL22, F8, KHDRBS3, FBXO25, HSD17B7, SLC7A5, TSC22D1, MMUT, CISH, PAG1, SCARA5, COL20A1, NCOA6, GTF2IRD1, ASB1, PLEKHF1, SQSTM1, CCNT2, ALKBH2, VPS37A, SETDB1, TNXB, CILP, SVIL, CRPPA, PMP22, SAMD4A, DNASE1L3, MB, NIM1K, GADL1, PSAT1, DAPP1, ELN, ACSBG2, LIMA1, HTRA3, CA3, MVD, METTL21C, LGMN, PDK4, KSR1, TMEM231, UBP1, LLGL2, VPS11, LSS, TPPP3, HERPUD2, ATP5F1C, RGN, MSTN, PFKFB3, GAMT, FHL1, CD164L2, MYBPC1

Column: pone.0162631.s004.docx-0-Gene_symbol
Caption: using GAPDH (glyceraldehyde-3-phosphate dehydrogenase) as an internal control. The primers used are listed in **S2 Table**  Primer sequences and product sizes.(DOCX)  Click here for additional data file
Genes (11): MSTN, HTRA3, COL15A1, MYOT, MFAP5, FBN1, AGPAT2, GAPDH, LSS, DHCR24, MVD
